Gene lists read by software from the paper's tables and supplementary files (Rummagene). Names were converted to human gene symbols, whatever the organism studied; row order is not kept.

Genes (967): ABCA1, ABCB1, ABCC4, ABCG2, ABHD2, ABI1, ABLIM1, ACKR3, ACLY, ACOX1, ACTB, ACTG1, ACTN4, ACTR10, ACTR1B, ACTR2, ACVRL1, ADAM10, ADAMTS1, ADD1, ADD3, ADGRE5, ADGRF5, ADGRL2, ADGRL4, ADIPOR1, ADM, AFAP1L1, AFDN, AFF4, AGFG1, AGRN, AHCYL1, AHNAK, AKAP12, AKAP13, AKR1A1, ALAS1, ALDOA, AMOTL1, ANAPC5, ANGPT2, ANO6, ANXA1, ANXA2, ANXA3, ANXA5, AP2M1, APBB2, APCDD1, APLN, APLP2, APOD, APOLD1, APP, ARAP3, ARF1, ARF4, ARF6, ARHGAP29, ARHGAP31, ARHGDIA, ARHGEF12, ARHGEF2, ARL4A, ARL6IP1, ARPC1B, ARPC2, ARPC5, ARPP19, ASH1L, ATF3, ATF4, ATOX1, ATP11B, ATP1A2, ATP1B3, ATP2A2, ATP2B1, ATP5F1A, ATP5F1B, ATP5F1C, ATP5MC3, ATP5PB, ATP5PD, ATP5PF, ATP5PO, ATP6AP1, ATP6AP2, ATP6V0E1, ATP6V1A, ATP6V1E1, ATP6V1G1, ATP8A1, ATRX, B2M, BACH1, BAZ2B, BCAP31, BCLAF1, BGN, BHLHE40, BIRC6, BMPR2, BNIP2, BNIP3L, BOD1L1, BPTF, BRD2, BRK1, BSG, BTG1, BTG2, BZW1, C1D, CA2, CA4, CALCRL, CALD1, CALM1, CALM2, CALM3, CALR, CALU, CANX, CAPNS1, CAPZA2, CAST, CAT, CAV1, CAV2, CAVIN1, CAVIN2, CBX1, CBX5, CCAR1, CCDC141, CCN1, CCND1, CCNI, CCNL1, CCSER2, CCT2, CCT3, CCT4, CCT5, CCT7, CCT8, CD164, CD2AP, CD34, CD47, CD59, CD81, CD93, CDC42, CDC50A, CDH5, CDK11B, CDKN1A, CERS4, CFDP1, CFH, CFL1, CGGBP1, CGNL1, CHMP2A, CHMP3, CHMP5, CLDN5, CLIC1, CLIC4, CLIC5, CLK1, CLTC, CMTM6, CNBP, CNN3, CNOT6, CNOT6L, COBLL1, COL4A1, COL4A2, COPB1, COPB2, COPE, COX4I1, COX6A1, COX6B1, COX6C, COX7A2, COX7B, COXFA4, CPD, CPE, CPNE3, CPT1A, CR1L, CREBBP, CRIP2, CRK, CSDE1, CSNK1A1, CSRP2, CST3, CTNNA1, CTNNB1, CTSA, CTSB, CTSD, CTSH, CTSV, CTTNBP2NL, CWC15, CXCL12, CYB5A, CYB5R3, CYFIP1, CYYR1, DAB2, DAD1, DAG1, DAZAP2, DDB1, DDX17, DDX3X, DDX3Y, DDX5, DDX6, DEGS1, DEGS2, DENND5A, DENND5B, DHX15, DLC1, DNAJA1, DNAJC10, DOCK4, DOCK9, DPYSL2, DRAM2, DSTN, DUSP1, DUSP3, DUSP6, DYNC1H1, DYNC1I2, DYNLL1, DYNLRB1, DYNLT3, EBF1, ECE1, ECH1, ECI2, ECSCR, EDN1, EEF1A1, EEF1B2, EEF2, EFNA1, EFR3B, EGFL7, EGR1, EIF1, EIF3A, EIF3C, EIF3E, EIF3F, EIF3H, EIF3I, EIF3K, EIF3M, EIF4A2, EIF4G2, EIF4G3, EIF4H, ELOVL5, EMCN, ENC1, ENG, ENO1, ENPP2, EOGT, EPAS1, EPN2, EPRS1, ERG, ESAM, ESD, ESYT2, ETNK1, ETS1, EXOC5, F11R, FCGRT, FCHO2, FERMT2, FGD5, FKBP1A, FLI1, FLNB, FLT1, FLVCR2, FMNL3, FN1, FNBP1L, FOS, FOSB, FOXP1, FRMD4B, FRY, FTH1, FUS, FXYD5, FZD6, GABARAP, GABARAPL1, GABARAPL2, GAPDH, GARRE1, GATM, GBP7, GCC2, GDI2, GHITM, GIMAP6, GJA1, GLRX3, GLUL, GNAI2, GNAQ, GNB1, GNB2, GNB4, GNG11, GOLIM4, GPCPD1, GPD2, GPI, GPM6A, GPX1, GPX4, GRAP, GSK3B, GSTM1, GTF2A2, GTF2I, GTF3C2, H1-0, H2AZ1, H3-3A, H3-3B, HBB, HBP1, HECTD1, HEG1, HERPUD1, HES1, HIF1A, HIGD1B, HILPDA, HINT1, HIP1, HIPK1, HIPK3, HLA-A, HLA-B, HMCN1, HMGB1, HMGCS1, HMGCS2, HNRNPA0, HNRNPA2B1, HNRNPC, HNRNPF, HNRNPH1, HNRNPK, HNRNPL, HNRNPU, HOOK3, HPRT1, HSBP1, HSP90AB1, HSP90B1, HSPA1B, HSPA5, HSPA8, HUWE1, ICAM1, ICAM2, ID1, ID2, ID3, IER3, IFI27, IFITM1, IFNAR1, IFRD1, IGF1R, IGFBP7, IL10RB, IMPACT, IMPDH2, INSR, IQGAP1, ISYNA1, ITGA1, ITGA6, ITGB1, ITIH5, ITM2A, ITM2B, ITM2C, ITPKB, IVNS1ABP, JAK1, JAM2, JCAD, JMJD1C, JUN, KANK3, KDR, KIF1B, KIF5B, KLF10, KLF2, KLF3, KLF4, KLF6, KLF7, KLHL4, KLHL5, KMT2E, LAMA4, LAMB1, LAMP1, LAMP2, LAPTM4A, LARS2, LBR, LDHA, LDLRAD3, LEF1, LEPROT, LGALS9, LIMCH1, LIMS1, LIPA, LMBRD1, LMO2, LPAR6, LRP8, LRRC58, LTBP4, LUC7L3, LUZP1, LY6E, LY6S, M6PR, MACF1, MAGED1, MAL, MAOA, MAP1B, MAP1LC3B, MAP3K1, MAP4, MAP4K4, MAPK1, MAPK6, MAPRE1, MARCHF7, MARCKS, MAST4, MAT2B, MATR3, MBNL1, MCL1, MDH1, MDH2, MECOM, MEF2A, MEF2C, METAP2, MFGE8, MFSD2A, MGLL, MIB1, MIER1, MINDY1, MKLN1, MMRN2, MOSPD1, MPRIP, MPZL1, MRTFB, MSN, MT-CO1, MT-CYB, MT-ND1, MT-ND2, MT-ND4, MT-ND5, MT-ND6, MT1E, MTCH2, MTMR6, MTPN, MTSS1, MTUS1, MYH9, MYL12A, MYL12B, MYL6, MYO10, MYO1B, MYO6, N4BP2L2, NACA2, NAMPT, NAV1, NBEAL1, NCKAP1, NCOR1, NDRG1, NDUFA1, NDUFA13, NDUFA3, NDUFA6, NDUFA7, NDUFA8, NDUFB11, NDUFV1, NDUFV2, NDUFV3, NEBL, NEDD4, NFAT5, NFE2L1, NFE2L2, NFIA, NFIB, NFKBIA, NHERF2, NIBAN1, NID1, NID2, NIPBL, NISCH, NOMO1, NONO, NOSTRIN, NPC2, NPM1, NPTN, NR3C1, NR4A1, NRAS, NREP, NRP1, NRXN1, NSD1, NSD3, NUCKS1, NUCLEOLIN, NXF1, OAZ1, OCIAD1, OCLN, OGA, OGT, OSBPL1A, OSTC, P4HB, PABPC1, PAFAH1B1, PAICS, PAIP2, PAK2, PALMD, PAPOLA, PARK7, PARVB, PBRM1, PCBP2, PCMTD1, PCP4L1, PDCD10, PDE2A, PDE4B, PDIA6, PDLIM5, PEA15, PECAM1, PFDN5, PGLYRP1, PHF20L1, PHIP, PICALM, PIK3C2A, PITPNA, PJA2, PKM, PKP4, PLAT, PLCB4, PLCG1, PLEKHG5, PLK2, PLOD1, PLS3, PLTP, PMAIP1, PNISR, PNRC1, PNRC2, PODXL, POLK, POMP, PPFIBP1, PPIA, PPIB, PPIC, PPP1CB, PPP1R2, PPP2CA, PPP2R1A, PPP3CA, PRDX1, PRDX2, PRDX6, PREX2, PRKAR1A, PRKD3, PRNP, PROM1, PRRC2C, PSMA1, PSMA2, PSMA6, PSMA7, PSMB1, PSMB2, PSMB6, PSMC1, PSMC3, PSMC6, PTBP1, PTBP3, PTEN, PTK2, PTMA, PTN, PTP4A2, PTPRB, PTPRG, PTPRM, PTPRR, PTTG1IP, PUM2, PURA, PURB, QKI, R3HDM1, RAB11A, RAB14, RAB18, RAB2A, RAB5C, RAB6A, RAB7A, RACK1, RAD21, RALB, RALGAPA1, RAMP2, RAN, RAP1B, RASGRP3, RASIP1, RBM25, RBM26, RBM39, RBM5, RDX, REEP3, RFLNB, RGS12, RGS4, RGS5, RHOA, RHOB, RHOC, RHOJ, ROBO4, ROCK1, ROCK2, RPL10, RPL10A, RPL13A, RPL14, RPL15, RPL18A, RPL19, RPL21, RPL23, RPL26, RPL3, RPL32, RPL35, RPL37, RPL37A, RPL38, RPL39, RPL4, RPL41, RPL7, RPL8, RPL9, RPLP0, RPLP2, RPN1, RPN2, RPS11, RPS13, RPS14, RPS16, RPS18, RPS19, RPS20, RPS21, RPS23, RPS24, RPS25, RPS27, RPS27A, RPS29, RPS3, RPS3A, RPS4X, RPS5, RPS6, RPS7, RPS8, RPS9, RPSA, RSU1, RTN3, RTN4, S100A13, S1PR1, SAR1A, SARAF, SAT1, SBDS, SCD, SCP2, SDCBP, SDF4, SDHB, SEC61A1, SEC62, SEC63, SELENOK, SELENOP, SELENOT, SEMA3C, SEMA6D, SERBP1, SERINC1, SERINC3, SERPINE2, SERPINH1, SF3B1, SFPQ, SGK1, SGMS1, SH3BGRL, SH3BGRL3, SH3BP5, SH3GLB1, SHE, SKIL, SKP1, SLC16A1, SLC16A2, SLC16A4, SLC19A3, SLC1A2, SLC22A8, SLC25A3, SLC25A4, SLC25A5, SLC2A1, SLC30A1, SLC31A1, SLC38A2, SLC38A3, SLC38A5, SLC39A1, SLC39A10, SLC39A8, SLC3A2, SLC40A1, SLC6A6, SLC7A1, SLC7A5, SLCO1A2, SLCO1C1, SLCO2B1, SLK, SMARCA2, SMC1A, SMURF2, SNAP25, SNX3, SNX6, SOD1, SON, SORBS2, SORBS3, SOX17, SOX7, SP1, SPAG9, SPARC, SPARCL1, SPCS1, SPOCK2, SPPL2A, SPTAN1, SPTBN1, SQSTM1, SRGAP2B, SRGN, SRI, SRP14, SRPRA, SRRM1, SRSF11, SRSF3, SRSF5, SRSF6, SRSF7, SSB, SSR1, SSR2, SSR3, SSR4, ST13, ST3GAL6, ST8SIA4, STAG2, STARD13, STARD4, STRN3, STT3A, STT3B, STX12, SUB1, SWAP70, SYPL1, TACC1, TAGLN2, TALDO1, TAOK1, TAX1BP1, TCEAL9, TCF12, TCF25, TCF4, TCP1, TDRP, TEK, TFRC, TGFBR2, TGOLN2, THOC2, THSD1, TIAM1, TJP1, TJP2, TM4SF1, TM9SF2, TM9SF3, TMBIM6, TMCO1, TMED10, TMED5, TMEM123, TMEM204, TMEM252, TMEM50A, TMEM59, TMOD3, TMSB4Y, TNFAIP1, TNFRSF19, TNKS2, TNPO1, TNS1, TOB1, TOP2B, TPI1, TPM1, TPM3, TPM4, TPT1, TRAM1, TRIP12, TSC22D1, TSC22D3, TSPAN12, TSPAN13, TSPAN5, TSPAN7, TTC3, TTYH2, TUBA1A, TUBA1B, TUBB, TUBB2A, TUG1, TXNDC17, U2SURP, UBC, UBE2D3, UBL3, UCP2, UQCRC1, UQCRC2, UQCRH, USHBP1, USP53, UTRN, VAMP3, VDAC2, VDAC3, VIM, VMP1, VPS29, VPS35, VTN, VWA1, VWF, WASF2, WDR1, WDR26, WFDC1, WLS, WNK1, WSB1, WWTR1, XIAP, XRN2, YBX1, YWHAB, YWHAE, YWHAQ, YWHAZ, ZBTB20, ZC3H7A, ZDHHC20, ZFAND5, ZFP36, ZMYND11, ZNF638
Column: 41398_2022_2265_MOESM6_ESM.xlsx-TableS2-Unnamed_1
Caption: significantly enriched GO terms (p < 0.05) based on gene count are depicted (Table **S5**)  Supplementary Tables Excel File

Genes (970): AAMP, ABCA1, ABCA9, ABHD12, ABI1, ABL2, ABR, ACER3, ACLY, ACOX3, ACP2, ACTB, ACTG1, ACTR2, ACTR3, ADAM10, ADAM17, ADAMTS1, ADGRE1, ADGRG1, ADIPOR1, ADRB2, AFTPH, AGMO, AIF1, AKAP13, AKAP9, AKR1A1, ALDOA, ALOX5AP, ANK2, ANKRD17, ANXA3, AP2A2, AP2M1, AP3D1, APBB1IP, APLP2, APOE, APP, ARF1, ARF3, ARF4, ARF6, ARGLU1, ARHGAP12, ARHGAP25, ARHGAP30, ARHGAP4, ARHGAP5, ARHGDIA, ARHGDIB, ARHGEF2, ARID1A, ARID4A, ARL4C, ARL6IP1, ARL8B, ARPC1B, ARPC2, ARPC4, ARPP21, ASAH1, ASH1L, ASPH, ATF3, ATF4, ATP1B3, ATP2B1, ATP2C1, ATP5F1A, ATP5F1B, ATP5F1C, ATP5PF, ATP6AP1, ATP6AP2, ATP6V0B, ATP6V0C, ATP6V0E1, ATP6V1A, ATP6V1C1, ATP6V1D, ATP6V1F, ATP6V1G1, ATP8A1, ATRAID, ATRX, B2M, B4GALT1, BACH1, BASP1, BCAP31, BCL2A1, BCLAF1, BHLHE41, BIN1, BIN2, BIRC6, BLNK, BMP2K, BMPR2, BOD1L1, BRD2, BRD8, BRK1, BSG, BTG1, BTG2, BZW1, C1QA, C1QB, C1QC, C3AR1, C5AR1, CAB39, CABLES1, CALM1, CALM2, CALM3, CALR, CALU, CAMK1, CAMK2A, CAMK2D, CAMK2N1, CANX, CAP1, CAPN3, CAPRIN1, CAPZA2, CAPZB, CASC3, CCDC50, CCL2, CCL3, CCL4, CCNI, CCNL1, CCNT1, CCR1, CCR2, CCRL2, CCT2, CCT5, CCT7, CCT8, CD14, CD164, CD180, CD300A, CD37, CD47, CD53, CD63, CD68, CD81, CD83, CD86, CD9, CDC37, CDC42, CDK11B, CELF2, CERS2, CFH, CFL1, CFLAR, CHD4, CHD9, CHMP3, CKB, CLASP2, CLCN3, CLEC4A, CLIC1, CLIP1, CLK1, CLN8, CLSTN1, CLTA, CLTC, CLU, CMTM6, CNBP, CNDP2, COL27A1, COMMD8, COPA, COPE, CORO1A, COX4I1, COX6A1, COX6B1, COX8A, CPSF3, CREB1, CREBBP, CRK, CSDE1, CSF1, CSF1R, CSF3R, CSMD3, CSNK1E, CSPP1, CST3, CTC1, CTNNB1, CTSA, CTSB, CTSC, CTSD, CTSH, CTSS, CTSV, CTSZ, CTTNBP2NL, CX3CR1, CXCL16, CXCL3, CYB5A, CYBA, CYFIP1, CYRIB, CYTH4, DAPP1, DAZAP2, DDOST, DDX17, DDX39B, DDX3X, DDX5, DENND5A, DGKD, DHRS3, DIP2B, DNAJA1, DNASE2, DOCK2, DOCK8, DPYSL2, DRAM2, DUSP1, DUSP2, DUSP6, DYNC1I2, EDEM1, EEF1A1, EEF1B2, EEF1D, EEF2, EEIG2, EFCAB14, EFHD2, EFR3A, EGR1, EGR2, EHD4, EIF1, EIF3A, EIF3E, EIF3H, EIF3K, EIF4A1, EIF4A2, EIF4G2, EIF4G3, EIF5, ELMO1, ELOVL1, ENO1, ENTPD1, EPRS1, ERBIN, ERGIC3, ERP29, ETF1, ETS1, EVI2A, EWSR1, EXOC3, F11R, FAU, FBXW11, FCER1G, FCGR1A, FCGR2A, FCGR2B, FCGRT, FCHSD2, FERMT3, FEZ2, FGD2, FIS1, FMNL3, FNIP1, FOS, FOSB, FOXN3, FRMD4A, FRMD4B, FTH1, FUNDC1, FUS, FYB1, GABARAP, GADD45B, GAPDH, GAPVD1, GAS6, GATM, GBA1, GCNT1, GDF15, GDI2, GEM, GHITM, GIT2, GLMP, GLUD1, GLUL, GM2A, GMIP, GNA12, GNA13, GNAI2, GNB1, GNB2, GNS, GOLM1, GPCPD1, GPM6A, GPR183, GPR34, GPR84, GPX1, GRAMD1A, GRAP, GRN, GSK3B, GTF2A1, GTF2H2, GTF2I, GTF3C2, GUSB, H1-2, H3-3B, HAVCR2, HBEGF, HBP1, HDLBP, HERC2, HERPUD1, HEXA, HEXB, HK2, HK3, HLA-A, HLA-B, HNRNPA2B1, HNRNPC, HNRNPH1, HNRNPK, HNRNPL, HNRNPU, HPGD, HPGDS, HSBP1, HSP90AA1, HSP90AB1, HSP90B1, HSPA1A, HSPA1B, HSPA5, HSPA8, HUWE1, ICAM1, ICOSLG, ID2, IER3, IER5, IFNGR1, IFRD1, IGFBP4, IKZF1, IL10RA, IL1A, IL4R, IL6R, IL6ST, IMPACT, INPP5D, IRF1, IRF2BP2, IRF8, ITGA6, ITGAM, ITGB1, ITGB2, ITGB5, ITM2B, ITM2C, ITPR2, IVNS1ABP, JAK1, JMJD1C, JUN, JUNB, JUND, KANSL1, KCTD12, KDM6B, KIF5B, KLF10, KLF2, KLF4, KLF6, KLHL9, KMT2E, KPNB1, LAIR1, LAMP1, LAMP2, LAMTOR1, LAPTM4A, LAPTM5, LARP4B, LARS2, LCP1, LCP2, LDHA, LDHB, LGALS9, LGMN, LHFPL2, LIPA, LITAF, LMBRD1, LMO2, LPCAT2, LPIN2, LRP1, LRPAP1, LTC4S, LUC7L2, LUC7L3, LY6E, LY86, LYN, LYZ, M6PR, MACF1, MAF, MAFB, MAFF, MAFG, MAFK, MAN1C1, MAN2A2, MAN2B1, MAP1B, MAP1LC3B, MAP4, MAP4K4, MAPK14, MAPRE1, MARCHF7, MARCKS, MAT2B, MATR3, MBNL1, MBP, MCFD2, MCL1, MDH1, MDH2, MEF2A, MEF2C, MERTK, MFSD1, MGAT4A, MGLL, MKNK1, MLEC, MLXIPL, MOB1A, MPEG1, MRC1, MRFAP1, MSN, MT-CO1, MT-CYB, MT-ND1, MT-ND2, MT-ND4, MT-ND5, MT-ND6, MT1E, MYCBP2, MYH9, MYL12A, MYL12B, MYL6, MYLIP, MYO1F, MYO9A, NAA11, NACA2, NAPA, NARS1, NAV3, NCF1, NCF4, NCKAP1L, NCOA3, NCOR1, NCSTN, NDRG4, NDUFA3, NEK7, NFAM1, NFE2L1, NFE2L2, NFIA, NFKB1, NFKBIA, NFKBID, NFKBIZ, NISCH, NKTR, NLRP3, NMT1, NONO, NPC1, NPC2, NPTN, NR3C1, NRAS, NRGN, NRIP1, NRP1, NRROS, NSD1, NSD3, NTPCR, NUAK1, NUCB1, NUDT3, NUMA1, NUMB, NXF1, OAZ1, OCIAD1, OGFRL1, OGT, OLFML3, OPHN1, OTULINL, OXCT1, P2RX7, P2RY12, P2RY13, P2RY6, P4HA1, P4HB, PABPC1, PAFAH1B1, PAG1, PALD1, PAN3, PARK7, PCF11, PCMTD1, PDE3B, PDIA3, PDIA6, PEA15, PFDN5, PFN1, PHIP, PICALM, PIK3CG, PIK3R1, PIK3R5, PIP4K2A, PJA2, PKM, PLAU, PLD3, PLD4, PLEK, PLEKHB2, PLIN2, PLXDC2, PLXNB2, PMEPA1, PMP22, PNISR, PNP, PNPLA7, PNRC1, POLDIP3, POMP, PPIA, PPIB, PPM1H, PPP1CB, PPP1R15A, PPP2CA, PPP2R1A, PPP3CA, PPT1, PRDX1, PREX1, PRKAB1, PRKAR1A, PRKCD, PRPF38B, PRRC2C, PSAP, PSMA2, PSMB6, PSMC3, PSMD2, PSMD8, PTAFR, PTBP1, PTBP3, PTGS1, PTMA, PTP4A2, PTPN6, PTPRC, PTTG1IP, PUM1, QKI, R3HDM1, RAB11A, RAB14, RAB31, RAB3IL1, RAB43, RAB5C, RAB7A, RAC1, RAC2, RACK1, RAP1B, RAP1GDS1, RASGEF1B, RASGRP3, RASSF2, RBBP4, RBM25, RBM26, RBM39, RBM5, RCAN1, RCSD1, REEP5, REL, RETREG1, RGS1, RGS10, RGS2, RHOA, RHOB, RHOG, RHOH, RIN2, RNASE4, RNF114, RNF13, RNF19B, RNH1, ROCK1, ROCK2, ROGDI, RPL10, RPL10A, RPL11, RPL12, RPL13A, RPL14, RPL17, RPL18, RPL18A, RPL19, RPL21, RPL22, RPL23, RPL26, RPL3, RPL30, RPL32, RPL35, RPL36, RPL37, RPL37A, RPL38, RPL39, RPL4, RPL41, RPL6, RPL7, RPL7A, RPL8, RPL9, RPLP0, RPLP1, RPLP2, RPN2, RPS11, RPS13, RPS14, RPS15, RPS15A, RPS16, RPS17, RPS18, RPS19, RPS20, RPS21, RPS23, RPS24, RPS25, RPS27, RPS27A, RPS28, RPS29, RPS3, RPS3A, RPS4X, RPS5, RPS6, RPS6KA1, RPS7, RPS8, RPS9, RPSA, RPTOR, RRBP1, RRP1, RSRP1, RTF2, RTN1, RTN3, RTN4, SALL1, SARAF, SASH3, SAT1, SCAMP2, SCD, SCPEP1, SDC4, SDCBP, SDF4, SDHB, SEC14L1, SEC61A1, SEC62, SELENOK, SELENOP, SELENOS, SELPLG, SEMA4D, SERBP1, SERINC1, SERINC3, SERPINE2, SF1, SF3B1, SF3B2, SFT2D1, SFT2D2, SGK1, SGPL1, SH3GLB1, SIGLEC7, SIPA1L2, SIRPA, SIRT2, SKI, SKIL, SKP1, SLA, SLC15A3, SLC15A4, SLC1A3, SLC23A2, SLC25A3, SLC25A4, SLC25A45, SLC25A5, SLC29A3, SLC2A5, SLC38A2, SLC3A2, SLC40A1, SLC6A6, SLC7A8, SLCO2B1, SLTM, SMAD7, SMAP2, SMARCA2, SNAP25, SNX17, SNX18, SNX5, SNX6, SON, SPAG9, SPARC, SPATA13, SPCS1, SPCS3, SPNS1, SPPL2A, SQOR, SQSTM1, SREK1, SRF, SRGAP2B, SRP72, SRRM1, SRRM2, SRSF11, SRSF2, SRSF3, SRSF5, SRSF6, SRSF7, SSB, SSH2, SSR1, SSR3, SSR4, ST13, STAB1, STAT6, STING1, STRN3, STT3B, SUB1, SUPT5H, SUSD3, SYK, SYNGR2, TAB2, TACC1, TALDO1, TANC2, TAOK1, TAPBP, TAX1BP1, TBC1D14, TBXAS1, TCF4, TCIRG1, TCN2, TECR, TGFBR1, TGFBR2, TGIF1, TGOLN2, TGS1, THOC2, TIAL1, TIMP2, TJP1, TLN1, TLR2, TLR7, TM9SF2, TM9SF3, TMBIM6, TMCC3, TMED10, TMED5, TMED7, TMEM109, TMEM119, TMEM176B, TMEM245, TMEM50A, TMEM59, TMEM63A, TMSB4Y, TMX3, TNF, TNFAIP3, TNFRSF1B, TNKS2, TNPO1, TOP1, TPI1, TPM3, TPP1, TPP2, TPT1, TRA2B, TRAPPC8, TREM2, TRIB1, TRIM2, TRIM8, TRIP12, TSC22D3, TSPAN14, TSPAN7, TTC3, TUBA1A, TUBB, TUBB2A, TUG1, TXNIP, TYROBP, U2SURP, UBA1, UBAP2L, UBC, UBE2D3, UBE2H, UBL3, UBN1, UCP2, ULK2, UNC93B1, UQCRC2, USP2, USP48, VAPA, VAV1, VCP, VDAC2, VMP1, VPS11, VPS35, WASF2, WBP2, WDR1, WDR26, WNK1, WSB1, XRN1, XRN2, YPEL5, YWHAB, YWHAE, YWHAG, YWHAH, YWHAZ, ZBTB20, ZC3H7A, ZCCHC7, ZDHHC20, ZEB2, ZFAND5, ZFHX3, ZFP36, ZFP36L1, ZFP36L2, ZFR, ZMIZ1, ZNF292, ZNF710, ZNF740, ZWINT
Column: 41398_2022_2265_MOESM6_ESM.xlsx-TableS2-Unnamed_2
Caption: significantly enriched GO terms (p < 0.05) based on gene count are depicted (Table **S5**)  Supplementary Tables Excel File

Genes (972): AAK1, ABAT, ABCC5, ABI2, ABR, ACAT1, ACO2, ACOT7, ACTB, ACTG1, ACTR10, ACTR1B, ACTR2, ADAM22, ADCY1, ADD1, ADGRB3, AFF4, AHCYL1, AHI1, AKAP6, AKR1A1, ALCAM, ALDOA, AMPH, ANK2, ANK3, ANKRD11, ANKRD12, ANKRD17, ANKRD46, AP2A2, AP2M1, AP3B2, AP3D1, APBB1, APC, APLP1, APLP2, APP, APPBP2, ARAF, ARF1, ARF3, ARGLU1, ARHGEF9, ARL6IP1, ARL8B, ARNT2, ARPC1A, ARPP19, ARPP21, ASH1L, ASTN1, ATAD1, ATF2, ATL1, ATP1A3, ATP1B1, ATP2A2, ATP2B1, ATP2B2, ATP5F1A, ATP5F1B, ATP5F1C, ATP5MC1, ATP5MC3, ATP5MF, ATP5MK, ATP5PB, ATP5PD, ATP5PF, ATP6AP1, ATP6AP2, ATP6V0A1, ATP6V0B, ATP6V0D1, ATP6V0E2, ATP6V1A, ATP6V1B2, ATP6V1C1, ATP6V1D, ATP6V1E1, ATP6V1F, ATP6V1G1, ATP6V1G2, ATP6V1H, ATP8A1, ATP9A, ATRX, ATXN10, ATXN7L3B, AZIN1, BAIAP2, BASP1, BCL11A, BCLAF1, BEX1, BEX3, BIRC6, BLTP1, BMPR2, BRAF, BRINP1, BRK1, BSN, BZW1, C1D, CA10, CACNA1E, CACNA2D1, CACNA2D3, CACNB4, CADM2, CADM3, CADPS, CALB2, CALM1, CALM2, CALM3, CALR, CAMK2B, CAMK2N1, CAMK4, CAMSAP2, CAMTA1, CANX, CAPRIN1, CAPZA2, CBX5, CCDC88A, CCT2, CCT5, CCT6A, CCT7, CCT8, CD200, CD47, CD81, CDC42, CDC42BPA, CDC42SE2, CDC50A, CDIP1, CDK14, CDK5R1, CDKL5, CDS2, CELF1, CELF2, CELF4, CELF5, CELSR2, CFDP1, CFL1, CHGB, CHL1, CHMP5, CHN1, CISD1, CKB, CKMT1A, CLASP2, CLCN3, CLIP3, CLK1, CLSTN1, CLSTN3, CLTA, CLTC, CLU, CMIP, CNBP, CNR1, CNRIP1, CNTN1, CNTNAP2, COA3, COPA, COPE, COPG1, COPS7A, COX4I1, COX6A1, COX6B1, COX6C, COX7A2, COX7B, COXFA4, CPE, CPLX1, CPLX2, CPSF6, CREBBP, CRMP1, CS, CSDE1, CSNK1A1, CST3, CTNNB1, CTNND2, CTSB, CTSD, CTTNBP2, CUL3, CX3CL1, CYFIP2, CYRIA, DAD1, DCAF7, DCLK1, DCTN2, DDB1, DDX1, DDX17, DDX24, DDX39B, DDX3X, DDX5, DDX6, DISP2, DKK3, DLD, DLG4, DLGAP1, DMTN, DMXL2, DNAJA1, DNAJA2, DNAJC5, DNAJC6, DNAJC8, DNER, DNM1, DNM1L, DNM3, DPYSL2, DSTN, DYNC1H1, DYNC1I1, DYNC1I2, DYNC1LI2, DYNLL1, DYNLL2, DYNLRB1, DYNLT3, EDIL3, EEF1A1, EEF1B2, EEF1G, EEF2, EFR3A, EGR1, EID1, EIF1, EIF1AX, EIF3A, EIF3C, EIF3I, EIF3K, EIF4A2, EIF4G2, EIF4G3, EIF4H, EIF5, ELAVL2, ELAVL3, ELAVL4, ELOB, ELOC, ENAH, ENC1, ENO1, ENO2, ENPP2, ENPP5, ENSA, EPHA4, EPM2AIP1, EPRS1, EPS15, ERC2, ETNK1, EXOC3, FAM168A, FAM171B, FAR1, FBXL16, FBXW7, FEZ1, FIS1, FKBP1A, FKBP3, FNBP1L, FOS, FOXP1, FRRS1L, FRY, FTH1, FTO, FUBP1, FUS, FUT9, FXYD6, G3BP2, GAA, GABARAP, GABARAPL1, GABBR1, GABBR2, GABRA1, GABRA4, GABRB3, GABRG2, GAD1, GAD2, GAP43, GAPDH, GAS7, GDAP1, GDI1, GDI2, GHITM, GLG1, GLRB, GLS, GLYR1, GMFB, GNAO1, GNAQ, GNB1, GNB2, GNG2, GNG3, GNL3L, GOT1, GPI, GPM6A, GPM6B, GPR22, GPRASP1, GPRASP2, GRIA1, GRIA2, GRIA3, GRIN2A, GRIN2B, GRINA, GRM5, GSK3B, GTF2H5, GTF3C2, H3-3B, HACD3, HDGFL3, HECTD4, HERC1, HERC2, HIGD1A, HINT1, HIPK1, HMGB1, HMGCR, HMGCS1, HNRNPA2B1, HNRNPC, HNRNPDL, HNRNPH1, HNRNPK, HNRNPU, HOMER1, HPCA, HPRT1, HSBP1, HSP90AA1, HSP90AB1, HSP90B1, HSPA5, HSPA8, HSPA9, HSPD1, HSPH1, HUWE1, HYCC2, ID2, IDH3A, IDH3B, IDH3G, IDS, IMPACT, INA, INPP5F, IPO9, ITFG1, ITM2B, ITM2C, JPH4, KCNA1, KCNAB1, KCNH7, KCNJ3, KCNQ2, KCNQ3, KIDINS220, KIF1A, KIF1B, KIF21A, KIF3A, KIF5A, KIF5C, KIFAP3, KIT, KLC1, KLF13, KMT2D, KMT2E, LAMP1, LAMP5, LANCL1, LARS2, LDHA, LDHB, LIN7A, LMBRD1, LMO3, LONRF2, LPGAT1, LRP11, LRPAP1, LRRC4C, LSAMP, LUC7L, LUC7L2, LUC7L3, LY6E, MACF1, MAGED1, MAGEE1, MAL2, MAP1A, MAP1B, MAP1LC3B, MAP2, MAP4, MAP7D2, MAPK1, MAPK10, MAPK8, MAPK8IP2, MAPRE2, MAPT, MARCHF6, MARCKS, MAT2B, MATR3, MDH1, MDH2, MEF2A, MEF2C, METAP2, MGST3, MICAL2, MICU3, MLF2, MLLT11, MOB4, MORF4L1, MORF4L2, MRFAP1, MT-CO1, MT-CYB, MT-ND1, MT-ND2, MT-ND4, MT-ND5, MT-ND6, MTCH1, MTCH2, MTPN, MYCBP2, MYL12B, MYL6, MYO5A, MYT1L, NACA2, NAP1L1, NAP1L5, NAPA, NAPB, NAPG, NARS1, NAV1, NBEA, NCALD, NCAM1, NCAN, NCDN, NCEH1, NCKAP1, NCOA1, NCOR1, NDFIP1, NDN, NDRG3, NDRG4, NDUFA1, NDUFA10, NDUFA11, NDUFA12, NDUFA13, NDUFA3, NDUFA5, NDUFA6, NDUFA7, NDUFA8, NDUFB10, NDUFB11, NDUFB8, NDUFB9, NDUFC2, NDUFS1, NDUFS2, NDUFS4, NDUFS7, NDUFS8, NDUFV1, NDUFV2, NECAP1, NEDD4, NEDD8, NEFL, NEGR1, NELL2, NEMF, NEUROD6, NFASC, NFE2L1, NFIB, NICN1, NISCH, NKTR, NLGN1, NLGN3, NMT2, NONO, NPDC1, NPEPPS, NPM1, NPTN, NPY, NRCAM, NREP, NRIP3, NRN1, NRSN1, NRXN1, NRXN2, NRXN3, NSF, NSG1, NSG2, NTM, NTRK2, NUCKS1, NUCLEOLIN, NUDT3, NXF1, OAZ1, OCIAD1, OCIAD2, OGA, OGT, OLA1, OLFM1, OMG, OPCML, OSBPL1A, OTUB1, OXCT1, OXR1, PAFAH1B1, PAFAH1B2, PAIP2, PAK1, PAK3, PAM, PARK7, PBX1, PCDH7, PCDH9, PCLO, PCMT1, PCSK2, PDE1A, PDE2A, PDHA1, PDHB, PEA15, PEG3, PFDN1, PFKM, PFKP, PFN2, PGM2L1, PGRMC1, PHACTR1, PI4KA, PITPNA, PJA1, PJA2, PKM, PKP4, PLCB1, PLD3, PLEKHB2, PLK2, PLPPR4, PLS3, PMM1, PNISR, PNMA8B, POMP, PPFIA2, PPIA, PPIG, PPM1E, PPM1K, PPP1CB, PPP1R9A, PPP2CA, PPP2R1A, PPP2R2B, PPP2R2C, PPP3CA, PPP3CB, PPP3R1, PRDX2, PRDX5, PREPL, PRKACB, PRKAR1A, PRKAR1B, PRKCB, PRKCE, PRNP, PRRC2C, PRUNE2, PSAP, PSD3, PSIP1, PSMA1, PSMA2, PSMA5, PSMA6, PSMA7, PSMB1, PSMB2, PSMB6, PSMC1, PSMC2, PSMC3, PSMC4, PSMC5, PSMC6, PSMD1, PSMD14, PSMD2, PTEN, PTN, PTPRD, PTPRN, PTPRS, PURA, PURB, QKI, R3HDM1, RAB10, RAB11A, RAB11B, RAB11FIP4, RAB14, RAB18, RAB2A, RAB3A, RAB3C, RAB6A, RAB6B, RAB7A, RACK1, RAN, RAP1GDS1, RASGRF1, RASGRP1, RBFOX1, RBM25, RBM39, RBM5, RCAN2, REEP5, RELN, REPS2, RESP18, RGS4, RIT2, RNF11, RNF14, RNF187, ROBO2, ROCK2, ROGDI, RPL14, RPL15, RPL19, RPL21, RPL3, RPL32, RPL4, RPL41, RPL7, RPL8, RPL9, RPS11, RPS14, RPS16, RPS19, RPS24, RPS3, RPS3A, RPS5, RPS7, RPS9, RRP1, RSRC2, RSRP1, RTN1, RTN3, RTN4, RUFY3, SAR1B, SARAF, SBNO1, SCAMP1, SCD, SCG2, SCG3, SCG5, SCN1A, SCN2A, SCN2B, SCN3B, SCN8A, SCRN1, SDCBP, SDF4, SDHA, SDHB, SDHD, SEC62, SELENOK, SELENOW, SERBP1, SERINC1, SERINC3, SERPINI1, SET, SEZ6, SF3B1, SF3B2, SFPQ, SFR1, SGIP1, SH3BGRL, SH3GL2, SHANK1, SKP1, SLC12A5, SLC1A2, SLC22A17, SLC24A2, SLC24A3, SLC25A12, SLC25A3, SLC25A4, SLC25A5, SLC2A13, SLC2A3, SLC38A1, SLC38A2, SLC39A10, SLC4A10, SLC6A1, SLC6A6, SMARCA2, SMIM13, SNAP25, SNAP47, SNAP91, SNCA, SNRPN, SNX10, SOD1, SON, SORBS2, SORL1, SPAG9, SPARCL1, SPCS1, SPIN1, SPOCK3, SPOP, SPTAN1, SPTBN1, SPTBN2, SQSTM1, SRP14, SRPK2, SRRM1, SRRM2, SRSF11, SRSF2, SRSF3, SRSF5, SRSF7, SSB, SSR1, SSR3, SST, ST13, ST8SIA3, STMN1, STMN2, STMN3, STMN4, STRBP, STRN4, STX12, STX7, STXBP1, SUB1, SUCLA2, SUCLG1, SULT4A1, SUMO1, SV2A, SV2B, SYN1, SYN2, SYNE1, SYNGR1, SYNGR3, SYNJ1, SYNPR, SYP, SYT1, SYT11, SYT4, SYT7, TAFA1, TAGLN3, TANC2, TAOK1, TAX1BP1, TCAF1, TCEAL9, TCF25, TCF4, TCP1, TECR, TGOLN2, THRA, THY1, TIA1, TIAL1, TIMM17A, TIMP2, TM9SF3, TMBIM6, TMEFF1, TMEM130, TMEM50A, TMEM59, TMEM59L, TMOD2, TMSB4Y, TMX4, TNIK, TNKS2, TONSL, TPI1, TPPP, TPT1, TRANK1, TRIM2, TRO, TSC22D1, TSN, TSPAN3, TSPAN5, TSPAN7, TSPYL1, TSPYL4, TTC3, TTLL7, TTYH1, TUBA1A, TUBA1B, TUBA4A, TUBB, TUBB2A, TUBB3, TUBB4A, TUBB4B, TUSC3, U2SURP, UBA1, UBC, UBE2B, UBE2D3, UBE2H, UBE3A, UBL3, UBQLN2, UBR3, UCHL1, UHMK1, UNC80, UQCR10, UQCR11, UQCRC2, UQCRH, UQCRQ, USP11, USP14, USP22, USP34, VAMP2, VAPA, VBP1, VDAC1, VDAC2, VDAC3, VIP, VMP1, VPS29, VPS35, VPS41, VSNL1, VSTM2A, WASF1, WBP2, WDFY3, WDR26, WDR47, WNK1, YWHAB, YWHAE, YWHAG, YWHAH, YWHAQ, YWHAZ, ZBTB20, ZCCHC12, ZEB2, ZFAND5, ZFR, ZMAT2, ZMYND11, ZNF512B, ZNF706, ZRANB2, ZWINT, ZYG11B
Column: 41398_2022_2265_MOESM6_ESM.xlsx-TableS2-Unnamed_3
Caption: significantly enriched GO terms (p < 0.05) based on gene count are depicted (Table **S5**)  Supplementary Tables Excel File

Paper: PMC9731997 (part 1 of 2)
